Paper: PMC9546433
Gene lists read by software from the paper's tables and supplementary files (Rummagene). Names were converted to human gene symbols, whatever the organism studied; row order is not kept.

Column: AJMG-189-151-s001.xlsx-S5-Unnamed_13; AJMG-189-151-s001.xlsx-S5-Unnamed_22
Caption: KO cells (adj p‐value <0.05) (Fisher's exact test: p = 0.0009) (Tables S8 and **S9**)  Table S9Supporting Information  Click here for additional data file
Genes (1235): ABHD12, ABHD3, ABLIM3, ABT1, ACE, ACHE, ACSBG1, ACSL3, ACSS2, ACTL6B, ACTN1, ACTR6, ACVRL1, ADAM12, ADAMTS1, ADAMTS15, ADCY1, ADCY6, ADCY9, ADGRB2, ADGRE5, ADGRL3, ADH5, AEBP1, AFAP1L1, AFMID, AFTPH, AGFG2, AHCY, AHNAK, AK5, AKAP11, AKTIP, ALDH1L2, ALG13, AMER3, AMOTL2, ANK1, ANKRD31, ANO6, AP1AR, AP1S1, AP1S2, APBB2, APLP2, APOL4, AQP1, ARHGEF10L, ARHGEF16, ARL4C, ARL8A, ARMC9, ARPC1B, AS3MT, ASIC4, ASL, ASPHD1, ATAD1, ATE1, ATG10, ATG16L2, ATOSB, ATP13A2, ATP2A2, ATP5MF, ATP5MG, ATP5MJ, ATP5MK, ATP7A, B3GALT2, B3GALT5, B3GAT3, B4GALNT1, BAHCC1, BCAN, BCAP29, BCHE, BEND4, BEST1, BEX3, BICDL1, BICRA, BMAL1, BMP8B, BMPR2, BOD1, BORA, BRIX1, BRSK1, BRSK2, BST1, BTBD1, BTBD10, BTG1, BTG3, BTK, BTN2A1, C12orf57, C12orf75, C14orf132, C14orf180, C18orf21, C1D, C1QL4, C1orf105, C1orf21, C1orf56, C21orf91, C2CD2L, C6orf141, C9orf85, CAB39L, CABLES1, CACNA2D3, CACNG7, CACNG8, CADM4, CADPS, CALCB, CAMK2N1, CAPN6, CASP7, CASQ2, CASZ1, CAVIN2, CBFA2T2, CBR3, CBX3, CCDC136, CCDC138, CCDC3, CCDC33, CCDC59, CCDC73, CCDC74B, CCDC81, CCN1, CCNA1, CCNB1IP1, CCNB3, CCNDBP1, CCNI2, CD37, CDC42EP1, CDCA3, CDK1, CDK14, CDK6, CDKL2, CDKN2C, CDR2L, CDYL, CEBPA, CELF4, CELSR1, CENATAC, CENPN, CENPO, CEP15, CEP170B, CEP44, CERS2, CFAP251, CFAP263, CFAP44, CFAP68, CFAP91, CHCHD1, CHD5, CHD7, CHEK2, CHPF, CHST10, CHST8, CIBAR2, CIP2A, CKS2, CLCF1, CLGN, CLIC1, CLIP1, CLIP2, CLP1, CLPTM1, CLTCL1, CMKLR2, CNBP, CNOT10, CNTN2, COA1, COL16A1, COL6A1, COLEC12, COLGALT1, COMMD6, COPS7B, CORO6, COX16, COX6C, COX7B, COX7C, COXFA4, CPA1, CPEB1, CPLX2, CPT1A, CPVL, CRACD, CRBN, CRIP2, CRISPLD2, CRMP1, CRTAC1, CRYBG3, CRYL1, CSNK2B, CSRNP1, CST3, CTDSP2, CTNNAL1, CTSB, CTSC, CYB561, CYB5R1, CYB5R2, CYFIP2, DARS2, DCAF16, DCC, DCLK2, DCPS, DCTD, DDX25, DDX50, DDX60L, DENND1B, DGKH, DGKI, DHCR7, DHDDS, DHRS7, DIP2C, DLC1, DLGAP3, DLL3, DMRTA2, DNAJB11, DNAJB4, DNAJC12, DNAJC13, DNAJC22, DNAJC8, DNASE1L1, DNASE2, DNER, DOCK2, DOCK5, DOCK9, DPH5, DQX1, DRAM1, DRAM2, DRAXIN, DRD2, DSEL, DUSP23, DUSP8, DYNLT1, E2F5, ECEL1, ECSIT, EDA2R, EDN1, EED, EEF1A1, EEF1B2, EEF1G, EFHC2, EGFL7, EIF3E, EIF3F, EIF3G, EIF3H, EIF3L, EIF3M, EIF4A3, EIF4B, ELAPOR2, ELF1, ELK3, ELOVL1, ELOVL4, EML4, ENO2, ENOX1, EOGT, EPB41L4A, EPHB4, EPHX4, EPPK1, EPS8L1, ERC2, EVL, EYA1, F2R, FAAH, FAIM2, FAM107B, FAM110B, FAM117B, FAM131B, FAM13C, FAM177A1, FAM20C, FAM219B, FAM229B, FAM234A, FAM78B, FAM89A, FANCB, FAU, FBXO16, FBXO31, FEZ1, FGF2, FGF7, FGFR1, FGL1, FILIP1L, FLNC, FNDC3B, FNTA, FOXN3, FOXR2, FREM1, FRMD4B, FRMD6, FTH1, FUNDC2, FUT1, FXYD6, FXYD6-FXYD2, G6PC3, GABRB3, GABRG3, GAL, GALM, GALNT10, GALNT6, GANC, GAR1, GAS1, GAS2, GAS6, GATA2, GDAP1L1, GEMIN7, GFM1, GFPT1, GLCCI1, GLDC, GLI2, GNAI3, GNB1, GNB4, GNB5, GNG11, GNG12, GNG8, GNL3, GOLGA7B, GOLGA8B, GOLM1, GPALPP1, GPAT4, GPATCH11, GPC1, GPER1, GPLD1, GPR153, GPR162, GPR37, GPR85, GPRASP1, GPX8, GRIN1, GRIPAP1, GRM7, GSTM3, GUCY1B1, GUSB, H1-0, HADH, HAND2, HAS2, HCN2, HDDC2, HDX, HECW2, HES1, HES7, HHIPL1, HINT1, HLA-A, HLF, HMBS, HMGN1, HMMR, HMSD, HMX1, HNRNPC, HOMER2, HOXC11, HOXC8, HPCAL1, HPDL, HRK, HSPE1-MOB4, HTR2B, HTRA1, ID1, ID2, IDE, IDH3G, IFI44, IFITM1, IFITM2, IFNAR2, IFNLR1, IFT20, IFT57, IFTAP, IGFBP2, IGFBPL1, IGLON5, IGSF1, IGSF3, IGSF8, IKBKE, IL11, IL11RA, IL13RA2, IL20RA, IL32, IL4R, IL6ST, INA, IQCB1, IQGAP1, IQSEC3, IRAG1, IRF5, IRS2, ISL1, ITGA1, ITGA4, ITGA9, ITGB3, ITPR3, JAM3, JUN, KANK2, KANSL1, KANSL2, KAT2B, KBTBD11, KCND1, KCNJ14, KCNJ2, KCNK1, KCNK3, KCTD12, KIAA0319, KIAA1191, KIAA1217, KIF1A, KIF21B, KIF3B, KIF5A, KIFBP, KIFC2, KIRREL2, KISS1R, KLC1, KLC2, KLF11, KLF5, KLHDC3, KLHDC9, KLHL5, KRABD5, KRT80, KRTAP5-2, L1CAM, LACC1, LAMP1, LARP7, LAYN, LBR, LDAF1, LDB2, LDLR, LEF1, LGALSL, LIMA1, LIMK1, LIN52, LIN9, LLGL1, LMNA, LOX, LPCAT2, LRFN4, LRP4, LRRC75A, LRRC8B, LRRC8C, LRRFIP1, LRRN3, LRRTM2, LSM5, LSM8, LTB4R, LTK, LUC7L3, LYNX1, LYPD6, LYRM7, MAFG, MAML2, MAN2A2, MANF, MAP1A, MAP2, MAP3K12, MAP3K5, MAP6, MAP7D2, MAP7D3, MAPK11, MAPK12, MAPK8IP1, MAPK8IP2, MAPT, MARVELD1, MATCAP1, MATCAP2, MBIP, MBNL3, MBTPS2, MCHR1, MCTP2, ME1, MED13L, MED28, MEIOC, MEIS1, MEIS3, MGARP, MGP, MIX23, MLEC, MLLT3, MME, MMP11, MMP24, MOCOS, MORC2, MPLKIP, MRAP2, MRAS, MRE11, MROH2B, MRPL13, MRPL14, MRPL21, MRPL3, MRPL30, MRPL42, MRPL45, MRPL50, MRPS18C, MRPS23, MRPS27, MRPS6, MSRB2, MTFR1, MTUS1, MYC, MYCL, MYDGF, MYEF2, MYO16, MYO5A, MYT1L, NAA16, NAAA, NAALAD2, NAB2, NACA, NACC2, NALF2, NAMPT, NAP1L1, NAPB, NAT16, NATD1, NBPF19, NCAM1, NCAN, NCOA7, NCOR2, NDEL1, NDFIP1, NDRG3, NDUFAB1, NDUFAF2, NDUFB3, NDUFB4, NDUFB7, NDUFC1, NDUFS5, NEBL, NECTIN1, NECTIN2, NEFM, NEIL3, NES, NETO2, NEU1, NFASC, NFE2L1, NFIL3, NFIX, NFKBIE, NFYB, NGEF, NHERF1, NHSL2, NHSL3, NIBAN2, NINJ1, NIPAL1, NKAPD1, NKD1, NME2, NMNAT2, NNAT, NOB1, NOC3L, NOL3, NOL4, NOP16, NOP9, NPAS2, NPM1, NQO2, NR2E1, NR2F2, NR3C1, NRBP2, NRG2, NRP1, NRP2, NSMCE2, NTHL1, NUDCD1, NUP37, NUP62CL, NXT1, NYNRIN, ODC1, ODR4, OFD1, ORAI2, ORC3, OSMR, OTOR, OXCT1, P3H3, P4HA2, PABPC1, PAH, PALM2AKAP2, PANX1, PAPPA, PAPSS1, PARPBP, PAX5, PAXBP1, PBX2, PCBP4, PCDH10, PCDHA1, PCDHA10, PCDHA11, PCDHA12, PCDHA13, PCDHA2, PCDHA3, PCDHA4, PCDHA5, PCDHA6, PCDHA7, PCDHA8, PCDHA9, PCDHAC1, PCDHAC2, PCDHB2, PCDHB6, PCDHGA6, PCGF1, PCID2, PCK2, PCYT1A, PCYT2, PDCD4, PDE2A, PDE4A, PDE8A, PDE9A, PDZD2, PEX26, PFDN4, PFDN5, PGAP1, PGD, PGGHG, PHACTR1, PHACTR3, PHB2, PHF13, PHKB, PHLDA1, PI4K2B, PIBF1, PIGA, PIH1D1, PIK3CD, PIP4K2A, PIP4P2, PITRM1, PJA2, PKN1, PKP2, PLAU, PLAUR, PLCB4, PLCD3, PLCL2, PLD1, PLEKHA6, PLEKHA7, PLEKHB2, PLEKHG4B, PLPP2, PLPP5, PLPPR2, PLPPR5, PLTP, PLXNA2, PNMA1, PNMA3, POFUT1, POLR1H, POLR2K, PPEF1, PPIG, PPIL4, PPP1R16B, PPP2R2B, PPP3CC, PRDM8, PREB, PRICKLE4, PRKACA, PRKAG2, PRKD1, PRLHR, PROX1, PRPF19, PRPF40A, PRRG1, PRTFDC1, PRTG, PSEN2, PSMA4, PSMA6, PSMB1, PTGER3, PTGR1, PTGR3, PTH1R, PTK7, PTP4A1, PTPRE, PTPRH, PTPRN, PVR, PYGL, PYGO1, QSOX1, RAB21, RAB22A, RAB3A, RAB3B, RAB3IL1, RAB7B, RABGAP1, RACK1, RAD51AP1, RAE1, RAI14, RALA, RALGPS1, RANBP6, RAP2B, RARS2, RASA3, RASGRP2, RASSF2, RASSF5, RBBP4, RBIS, RBMS1, RBX1, RC3H2, RCAN3, RCC1, RD3, RDH11, RELB, RET, RETREG2, RFC4, RFPL1, RFX7, RGS14, RGS2, RHBDF2, RHPN2, RIDA, RIMS2, RIMS4, RIN1, RIPOR3, RLIG1, RMP64, RNF103, RNF125, RNF14, RNF152, RNF182, RNF19A, RNF6, RPH3AL, RPL10, RPL10A, RPL11, RPL12, RPL13, RPL13A, RPL14, RPL17, RPL17-C18orf32, RPL18, RPL18A, RPL19, RPL21, RPL23, RPL23A, RPL24, RPL26, RPL27, RPL27A, RPL28, RPL29, RPL3, RPL30, RPL31, RPL32, RPL34, RPL35, RPL35A, RPL36, RPL36A, RPL36A-HNRNPH2, RPL37, RPL37A, RPL38, RPL39, RPL4, RPL41, RPL5, RPL6, RPL7, RPL7A, RPL8, RPL9, RPLP0, RPLP1, RPLP2, RPS10, RPS10-NUDT3, RPS11, RPS12, RPS13, RPS14, RPS15, RPS15A, RPS16, RPS17, RPS18, RPS19, RPS2, RPS20, RPS21, RPS23, RPS24, RPS25, RPS27, RPS27A, RPS29, RPS3, RPS3A, RPS4X, RPS5, RPS6, RPS6KA1, RPS6KA2, RPS6KA5, RPS6KA6, RPS6KL1, RPS8, RPS9, RPSA, RPSA2, RRAGD, RSAD2, RSL1D1, RSL24D1, RTN2, RUSC2, RWDD1, RXRA, RYR1, S100A11, SAMD9L, SAMHD1, SAT1, SCARA3, SCD5, SCFD2, SCG3, SCGN, SCN1B, SCN9A, SCRT2, SDF4, SDK2, SEC14L2, SEC23B, SEC61G, SEMA3D, SEMA3F, SERGEF, SERPINB1, SERPINE1, SERTM1, SESN2, SETMAR, SEZ6, SFMBT2, SGSM1, SH3BGRL3, SH3BP4, SH3PXD2A, SH3RF1, SHCBP1, SHD, SHFL, SHQ1, SHTN1, SKIDA1, SKP2, SLAIN2, SLC12A7, SLC16A3, SLC16A9, SLC18A3, SLC1A1, SLC1A4, SLC26A5, SLC27A3, SLC27A6, SLC29A3, SLC2A1, SLC2A11, SLC35A5, SLC35B3, SLC35C1, SLC35D3, SLC35G2, SLC36A1, SLC38A12, SLC45A3, SLC48A1, SLC4A3, SLC66A3, SLCO3A1, SLIRP, SLIT1, SMARCD2, SMARCD3, SMIM8, SMPD4, SNAP23, SNRPB, SNRPD2, SNRPE, SNRPG, SNX24, SNX25, SNX9, SOCS6, SOWAHA, SPAG1, SPATA18, SPATS2L, SPIRE1, SPR, SPTAN1, SPTBN1, SPTBN4, SQOR, SRD5A1, SREBF2, SRGAP1, SRGAP3, SRP14, SRPX2, SRRM3, SRSF3, SRXN1, SSBP2, SSH2, SSTR2, ST3GAL4, ST6GAL1, ST8SIA3, STAM2, STARD13, STK10, STK39, STMN4, STOM, STOML2, STRA6, STRIP2, STXBP1, STXBP5, SUB1, SUGT1, SULT1A1, SUMO2, SUMO3, SVOP, SYCP2L, SYF2, SYNJ2, SYNJ2BP-COX16, SYT12, SYT7, TAB2, TAF1D, TAFA4, TAP2, TAX1BP1, TBC1D4, TBC1D9, TCF4, TCF7, TDRD7, TEAD1, TEAD3, TENM4, TENT5A, TEP1, TEX30, TFAP2B, TFE3, TGIF2, TGS1, THAP4, THBS4, THOC3, THOC5, THSD1, TIFA, TIMP1, TIPARP, TJP2, TLCD3A, TLCD5, TLX2, TM9SF3, TMEM126A, TMEM126B, TMEM131L, TMEM14B, TMEM150C, TMEM154, TMEM170B, TMEM178B, TMEM179, TMEM229A, TMEM256, TMEM51, TMEM63C, TMEM87B, TMLHE, TMX4, TNC, TNFRSF19, TNFRSF1A, TNIP1, TNNT1, TOM1L1, TOMM5, TOMM6, TOMM7, TOP2B, TOR1AIP1, TPPP3, TPT1, TRAPPC6A, TRIB3, TRIM36, TRIM37, TRIM56, TRIM69, TRMT112, TRMT5, TRPV1, TRPV4, TSPAN17, TTBK1, TTC39B, TTC9, TTL, TUBA1A, TUBA1C, TUBB2A, TUBB2B, TUBB4A, TWSG1, TXNDC15, TXNDC5, TXNL1, TXNL4B, UBA1, UBA2, UBASH3B, UBE2E1, UBE2Q2, UBE2Z, UBR3, UNC13A, UNC13B, UQCRB, UQCRH, UQCRQ, USP39, UTP14C, UTP6, VAMP2, VAT1, VAV2, VCAN, VCPKMT, VGF, VIM, VOPP1, VPS26B, VPS72, VSIG10L, VSTM2A, VSTM2L, WDR1, WDR38, WDR44, WDR74, WIPF3, WSB1, XBP1, XKR7, XRCC2, YAP1, YTHDF2, ZBTB18, ZBTB38, ZBTB42, ZCCHC12, ZDHHC11B, ZDHHC15, ZDHHC16, ZDHHC22, ZDHHC9, ZEB2, ZFR2, ZGRF1, ZNF117, ZNF146, ZNF22, ZNF257, ZNF26, ZNF266, ZNF292, ZNF3, ZNF395, ZNF441, ZNF510, ZNF550, ZNF577, ZNF578, ZNF581, ZNF627, ZNF660, ZNF7, ZNF740, ZNF780B, ZNF783, ZNF804A, ZNF829, ZSCAN21

Column: AJMG-189-151-s001.xlsx-S8-Supplementary_Table_8
Caption: KO cells (adj p‐value <0.05) (Fisher's exact test: p = 0.0009) (Tables S8 and **S9**)  Table S9Supporting Information  Click here for additional data file
Genes (139): ABCB1, ABCB4, ABCD2, ACP2, ACTR5, AKAP6, ANKRD45, AP3B2, AS3MT, ASCL1, ATP2A2, ATP5MJ, ATP5MK, ATP6V0B, BAG4, C1orf56, CACNA1D, CACYBP, CCDC62, CDC20, CDC25C, CDC42SE1, CERS2, CHRNA3, CHRNA5, CILP2, CKB, CLCN3, CLP1, CLU, COQ10B, CPEB1, CTSS, DAAM1, DARS2, DDB2, DEPDC1B, DGKI, DOP1A, DPYD, DRD2, ECM1, EGR1, ELAPOR2, ELOVL1, EMB, FGFR1, FURIN, FXR1, GATAD2A, GID4, GIT2, GNL3, HOMER2, HSPE1, HSPE1-MOB4, INA, KCTD13, KIF20A, KIF21A, KLC1, KLHL20, LPAR2, LRP1, LRP4, LRRN3, MADD, MAPK7, MCHR1, MCL1, MDK, ME1, MEF2C, MFAP4, MLLT11, MRPS21, MRTFA, MSANTD2, MTRFR, NAB2, NAGA, NCAN, NDFIP2, NDRG4, NDUFAF2, NEK1, NGEF, NOSIP, OSBPL3, PGM3, PHF5A, PLCL1, PLCL2, PLEKHO1, PPP1R13B, PPP1R16B, PPP1R3B, PPP4C, PPTC7, PRKD1, PRMT1, PSD3, PSMA4, PTN, PTPRF, RBX1, REEP2, RPS17, RPS19BP1, RTN1, SELENOH, SEMA6D, SETD6, SHMT2, SLC35G2, SLC7A6, SMPD3, SNAP91, SNX19, SPATS2L, SREBF2, ST13, SUFU, TAF5, TCF4, THAP11, THOC7, TLCD3B, TM6SF2, TRPV4, VPS45, WBP1L, YPEL3, ZDHHC5, ZEB2, ZNF441, ZNF536, ZNF804A, ZSWIM6
